Paper: PMC4338613
Source: Rummagene, which extracts columns of genes from supplementary tables. Genes are given as human symbols even where the study used another organism, and not in the table's order.

Column: NIHMS61628-supplement-2.xlsx-Suppl_Table_1-Supplementary_Table_1_FUS_TLS_immunoprecipitated_proteins_by_SILAC_mass_spectrometry
Caption: cell extracts (Fig. 1i). The complete list of FUS/TLS immunoprecipitated proteins is presented in **Supplementary Table 1**
Genes (284): SET, TUBA8, CYCS, AHCY, PAIP1, DNAJA2, CFL1, PAICS, NASP, HSD17B4, DUT, NUCLEOLIN, RFC2, POLDIP2, HNRNPR, NOLC1, HNRNPL, DRG1, FBXO3, UBAP2L, PSMB3, LDHA, TUBB4B, PTBP1, RPL4, RUVBL2, DDB1, HSPA4, DLD, GART, DNAJC10, DHX36, PSMC5, EIF3F, ETFA, PSMA1, RARS1, RAVER1, SMARCC2, SF3A1, RPL30, RACK1, PSMB1, PPIA, H2AZ2, IQGAP1, RPS7, NACA, YBX1, PRRC2C, RPL14, PSMA6, SF3B6, AIFM1, SRP14, ATIC, P4HB, ILF3, IGF2BP1, RUVBL1, RPL6, WDR5, RPS4X, HNRNPK, P4HA1, LRRC59, TOE1, HINT1, RBMX, HSPD1, ILF2, FUBP1, KPNA2, RBM39, HSPA5, PRPF19, RPS25, MDH2, H1-2, RPS3, NUDC, PGK1, EEF2, MCM7, KARS1, PHB2, DDX17, XRCC5, PA2G4, LRPPRC, RBM14, GDI2, RPS2, NAP1L4, PRMT1, PDIA4, PDCD5, GOLGB1, EIF4G1, BANF1, RPS6, RPS10, GAPDH, PSMD2, CSRP2, SQSTM1, FUS, FIP1L1, SERBP1, ETF1, TUBB8, PSMD11, EEF1G, HMGCS1, HNRNPUL1, RPS14, HNRNPM, NPM1, HNRNPF, PHF5A, PRMT5, EIF4G2, EWSR1, LARP4, RPS15A, RPS9, HNRNPH1, GSTP1, TIMM50, G3BP1, RPL15, SSBP1, PSMD1, HNRNPA0, HSPE1, PRDX6, PSMA7, TALDO1, EIF2S3, WDR77, RPLP0, VDAC1, PEG10, SEC16A, ENO3, EIF4B, TXNDC12, RPL18A, NAP1L1, AIMP1, VCL, RPL18, SMARCD2, MRPS27, SRSF3, EIF4A1, FAM120A, SEC23A, UBA6, SERPINH1, RPL8, SLC25A3, MDH1, SYNCRIP, CNN2, SF3B3, TAF15, XRCC6, ELAVL1, DDX21, RPLP2, WDR1, HNRNPAB, RPL9, TXNRD1, RAB7A, CSTF3, DDX3X, STMN1, TAGLN2, MAP4, EIF6, CAND1, PRDX3, PLCB4, EIF3I, PCNP, SEC13, TCOF1, U2AF2, TARDBP, CSE1L, COPB2, PLOD1, PPIB, KHSRP, KPNB1, ANXA5, DHX9, RPS16, CLPX, CDKN2AIP, PCBP1, H1-10, DDX20, SND1, RPS13, RPS5, SRRM2, HNRNPA2B1, CCAR1, HNRNPC, EIF3A, RPS19, BAG3, TRIM28, ARHGAP4, PARP1, MAT2A, HNRNPH3, SF3B1, HNRNPA1, SDHA, CPSF1, RPL12, EIF4A3, GEMIN5, HSPA9, TUBA1C, LARP1, TPD52, CAD, YTHDF2, EIF3L, HNRNPD, ENO1, CDC5L, LDHB, DNAJA1, RPL19, ERP44, EEF1A1, GEMIN4, RPS24, HSPB1, HNRNPU, NSUN2, SSB, SRSF1, RFC3, TUBB2A, PKM, EIF3H, USO1, HSP90AA1, HCFC1, EIF3B, ZC3H15, CBR1, BAG2, DDX5, UPF1, TXNDC17, SMC4, RPL28, GOT2, IGF2BP3, STRAP, TUBB, SNRNP200, PABPC1, SCML2, EEF1E1, GPI, TNPO1, AIMP2, ZC3HAV1, RFC1, WDR82, TFRC, CKB, CCAR2, PFN1, ALDOA

Column: NIHMS61628-supplement-2.xlsx-Suppl_Table_2-Supplementary_Table_2_The_132_splicing_events_rescued_by_tagged_wild_type_FUS_TLS
Caption: cell extracts (Fig. 1i). The complete list of FUS/TLS immunoprecipitated proteins is presented in **Supplementary Table 1**
Genes (119): BEX3, TPP2, ZNF138, DIAPH3, HAT1, UBE2F, XPNPEP1, AP4E1, EIF4H, EPB41L1, CLK1, BAZ1A, LRR1, FAS, THRA, MAPK9, SRSF5, NCOR1, MARK2, DHX30, SDR39U1, ANXA2, RNF34, KLC1, TBC1D22A, HSPH1, COA1, TMEM62, TANK, PIF1, RABEP1, KRAS, DMD, ARHGEF10, ELP2, MPHOSPH9, NBPF8, KIF21A, TAF15, SS18L1, ZFP64, FIP1L1, TPD52L2, PSMD13, MLH1, HNRNPH3, RPAIN, FAM135A, PCED1A, OSTF1, DPY19L4, ZNF207, NGLY1, PIGC, CNBP, NEXN, ERCC2, OGT, SPECC1L, FXR1, CDS2, PBX3, RIF1, HELLS, SUGP2, ADAM9, RBM5, CDC42SE2, DNAJC8, DCAF6, FAM76B, TLK2, TMPO, SNRNP70, CLSTN1, LIMK2, BABAM2, DDX42, TBX3, MET, UPF3A, LRRFIP2, SGK3, TUSC3, SNX14, THYN1, SOBP, RCN2, BCL2L13, PLOD2, PDK1, HNRNPA1, GNPAT, CTNND1, DSP, PPFIBP1, ST7, NDUFAF5, LIN52, ACIN1, DNM1L, TIMM8B, APP, VEZT, MRPS11, SMARCA4, RNF19A, NRCAM, MCTP2, CSNK1G3, ENAH, CMPK1, BPTF, CEP57, ANKRD17, TBC1D15, ATM, TMEM117, TMEM219

Column: NIHMS61628-supplement-2.xlsx-Suppl_Table_3-Supplementary_Table_3_Splicing_changes_in_RNA-binding_proteins_regulated_by_FUS_TLS
Caption: cell extracts (Fig. 1i). The complete list of FUS/TLS immunoprecipitated proteins is presented in **Supplementary Table 1**
Genes (15): SRSF5, SNRNP70, FIP1L1, HNRNPA1, SUGP2, FXR1, DDX42, DNAJC8, UPF3A, TAF15, ACIN1, RBM5, HNRNPH3, EIF4H, DHX30

Column: NIHMS61628-supplement-2.xlsx-Suppl_Table_4-Supplementary_Table_4_The_110_splicing_events_changed_in_FUS_TLS_mutant_patient_fibroblasts_compared_to_normal_controls
Caption: cell extracts (Fig. 1i). The complete list of FUS/TLS immunoprecipitated proteins is presented in **Supplementary Table 1**
Genes (94): EPB41, VCAN, CAST, CSNK1A1, DOK1, TRIP12, STEAP3, BCLAF1, SLIT2, ARHGEF10, EHMT1, PRKRIP1, LETMD1, CDKN2A, CLIP1, FAM193A, ZYX, COL6A3, EPB41L1, TBC1D13, IFT43, ACTN1, CACNA1C, COQ5, FLNB, OPA1, TLK2, TPM1, PXN, SPP1, ADGRE2, TECR, ATP11C, BNIP1, SNX14, UBXN2A, GOLIM4, ELN, LRRFIP2, RNF34, ERCC2, NASP, ZFAND3, GTPBP10, EVI5L, ARHGAP12, TRA2A, NF2, MPRIP, MLX, ADNP, RSRC2, AKT2, SRPX, SUPT6H, MPHOSPH9, MICAL3, CPNE1, SLMAP, NAV2, CEP57, RBM3, HERPUD1, SLC35A3, TTC7B, FBXO38, CASP3, PPFIBP1, PTPN13, PRDM2, FAT1, ZNF221, SP100, OS9, TPM2, FAS, MAP2K3, NAE1, TBX15, ARHGEF11, NARF, TNFSF12-TNFSF13, ARL13B, EP400, PTS, CDADC1, RECK, XRN2, EIF4A2, ARFGAP1, RPP38, HNRNPK, SRPK2, MAPKAPK2

Column: NIHMS61628-supplement-2.xlsx-Suppl_Table_5-Supplementary_Table_5_Commen_splicing_changes_in_M511Nfs_6_patient_fibroblast_compared_with_ones_induced_by_FUS_RNAi_or_and_SMN_RNAi
Caption: cell extracts (Fig. 1i). The complete list of FUS/TLS immunoprecipitated proteins is presented in **Supplementary Table 1**
Genes (27): TERF1, RNF146, RPLP0, TPM2, COL6A3, IVNS1ABP, URI1, TNFSF12-TNFSF13, PBRM1, PTS, NASP, VCAN, MDM2, TACC1, CEP57, RSRC2, MAP4, MPRIP, ERC1, CLK1, SUMF2, MBNL2, OGT, XRN2, SAMD4A, ACLY, TMEM126B
